Paper: PMC7902362
Gene lists read by software from the paper's tables and supplementary files (Rummagene). Names were converted to human gene symbols, whatever the organism studied; row order is not kept.

Column: v1.xml-Table_2-Gene
Genes (6): CCDC39 CCDC40 MNS1 ODAD2 ODAD3 ODAD4

Column: v1.xml-Table_4-Gene
Genes (5): CFAP54 HYDIN SPAG16 SPAG17 SPAG6

Column: v1.xml-Table_7-Gene
Genes (10): CCNO GMNC MCIDAS MMP14 RFX2 RFX3 RFX4 SNX27 ULK4 VPS35

Column: v1.xml-Table_8-Gene
Genes (9): CBY1 CEP164 CFAP157 CYLD DAW1 JHY NHERF1 ODF2 RPGR

Column: v1.xml-Table_9-Gene
Genes (7): CAMSAP3 GAS2L2 HSF1 KIF19 KIF27 LGALS3 TTLL1

Column: v1.xml-Table_10-Gene
Genes (8): AGR3 AK7 ARL2BP CFAP43 ENKUR NME7 PACRG PROK2
